Paper: PMC9441716
Gene lists read by software from the paper's tables and supplementary files (Rummagene). Names were converted to human gene symbols, whatever the organism studied; row order is not kept.

Column: JEM_20212228_TableS2.xlsx-Table_S2-Unnamed_3
Caption: revealed a substantial number of genes to be differentially expressed (Fig. 2, B–D; and **Table S2**)  lists differentially expressed genes in AZA-treated cells vs. control cultures  Click here for additional data file
Genes (459): ACAD11 ADAT2 AGFG2 AIP AKR7L ALDOC AMACR AMTN ANKEF1 ANKMY1 ANKRD54 ANXA10 AP1S1 APLP1 APPL2 ARHGAP22 ARMC5 ARMC6 ARSA ARSK ASB11 ASCC1 ATAD3C ATG16L1 ATP11B ATP12A ATP6V1G2 B9D1 BCAN BICD2 BRD1 BSCL2 C18orf63 C1QTNF6 C22orf31 C4orf17 C4orf51 C7orf25 C8orf48 CACNA1A CALML3 CAMKMT CAMSAP3 CAPN15 CATSPER3 CBR3 CC2D1B CCDC17 CCDC24 CCDC43 CCDC9 CCDC9B CCNH CCR4 CCR8 CD244 CDA CDAN1 CDK13 CDT1 CEBPZOS CENPVL3 CEP295 CEP89 CFAP157 CGB7 CHIC1 CHRNA5 CIP2A CLASP2 CLEC19A CLIC5 CMTM3 CNGA2 COL16A1 COL5A3 COLEC10 COPS4 CPLX3 CPQ CPSF4 CRAMP1 CRMP1 CRY1 CSNK1G2 CSPP1 CSTF2 CUZD1 CYP11A1 CYP2C9 CYP2S1 DAB1 DCAF15 DDI1 DDOST DDX52 DENND3 DENND4C DIDO1 DIO2 DKK1 DLX2 DNAAF4 DNMBP DYRK4 EFCAB13 EFCAB8 EHBP1 EIF4H ELAC1 ELOF1 EMC3 EME2 EMILIN1 ENO4 ENOPH1 ENTPD5 EPHB1 EPOR ERVW-1 ETFDH ETFRF1 FADD FAM193A FAM20A FAM219B FAM234B FAM89B FARP2 FBXO27 FBXO39 FDCSP FLVCR1 FRMD4A GARIN1A GATC GATM GBE1 GCNT2 GDPD4 GGNBP2 GGPS1 GLMP GPR157 GPR32 GPR83 GPX4 GPX5 GRHL2 GRK6 GXYLT1 H4C1 H4C7 HARS2 HAUS2 HHAT HILPDA HMX2 HOGA1 HPCAL1 HS2ST1 HSD11B2 HYAL2 HYOU1 IAH1 IL17REL IL36A IMPDH1 IMPG2 ING3 ING5 IP6K1 IQSEC2 IRAK1 ITIH4 KAT6B KATNAL1 KCNA10 KCNB1 KCNE4 KCNK10 KCTD2 KDM2B KDM4B KHDRBS3 KIAA1143 KIAA1191 KIF27 KLHL28 KRABD4 KRT83 KRTAP20-1 KRTAP26-1 LAMC1 LAMTOR2 LCE2B LCN6 LEPROTL1 LIG3 LIMD1 LMLN LRAT LRP6 LRRC38 LRRC39 LRRC8D MAGEA1 MAGT1 MAN2C1 MARCHF10 MARCHF3 MARCHF5 MCPH1 MDGA1 MED7 METTL2A MFAP3 MFSD6 MICU1 MINAR1 MIXL1 MOGAT2 MPPE1 MRO MS4A13 MSI1 MTFP1 MTHFSD MTMR2 MTMR8 MVD MYZAP NAA35 NACAD NAIF1 NAPRT NBEA NDFIP2 NEIL2 NEIL3 NEK5 NEO1 NIPSNAP1 NKAP NLRP4 NOC2L NODAL NOP2 NPLOC4 NQO2 NSUN7 NTSR1 NUP62CL OLFM4 OR11G2 OR4C11 OR4D1 OR51B6 OR51I2 OR52B2 OR5B2 OR5M10 OR8K5 ORM2 PAQR4 PAQR8 PCBD1 PCBD2 PEG3 PGAP3 PGCKA1 PHACTR1 PHF20 PHF6 PIERCE1 PIK3CA PKN2 PLBD2 PLN PLPPR4 PLXNB1 POLE4 POLR3C POMT2 PRDM15 PRDM8 PRH2 PRKCSH PRND PSMC6 PSMD3 PTGIR PTHLH PXMP4 RAC3 RAMP2 RAPGEF6 RARS1 RASGRF1 RBMXL3 RBPMS2 RECK REV3L REXO4 RFC1 RHPN1 RIPK3 RMC1 RNF138 RNF146 RNF150 RNFT2 RO60 ROCK2 ROR1 RPEL1 RPS6KA1 RRP8 RSAD1 RSKR RUMY1 SACM1L SALL3 SAT2 SAV1 SEC13 SEC14L6 SEC24C SEMA3A SEMG1 SERAC1 SERTAD4 SFXN1 SH2D7 SHC4 SHKBP1 SHROOM2 SKAP2 SLC24A5 SLC25A47 SLC35B3 SLC38A11 SLC39A11 SLC5A6 SLC6A9 SLC7A9 SLC9B2 SLC9D1 SMIM10L2A SMIM29 SMOX SNAPC4 SNED1 SPAG16 SPATA31E1 SPDYE1 SPDYE3 SPEM1 SPHK2 SPICE1 SPMAP2 SPMIP3 SPRED2 SPSB2 SSBP4 SSR3 STAT4 STK11 STK33 STRIP1 STT3B TAAR1 TAC4 TAF2 TAF6L TAS2R20 TAX1BP3 TBC1D31 TCF21 TCHP TCP11L1 TEKT5 TEX19 TFCP2 TIMM23B TIRAP TK2 TLE5 TLK2 TLN1 TLR5 TMEM150B TMEM161B TMEM170A TMEM18 TMEM190 TMEM202 TMEM225B TMEM67 TMEM86A TMPRSS11F TMSB15A TMUB1 TOMM40L TOP3B TPTE2 TRDN TRIM35 TRIM55 TRIP6 TRMT10A TRPC7 TSACC TSC22D4 TSPAN16 TSPYL1 TTC5 UBE4B UBXN2A UCK1 UGT2B11 UGT2B15 ULK4 UNC13D UNKL UPRT USP44 VPS11 WDR47 ZBTB11 ZBTB20 ZBTB25 ZBTB3 ZCWPW1 ZFHX3 ZMAT1 ZMAT2 ZMYM6 ZNF18 ZNF214 ZNF275 ZNF324 ZNF35 ZNF365 ZNF415 ZNF426 ZNF444 ZNF541 ZNF551 ZNF562 ZNF574 ZNF607 ZNF674 ZNF713 ZNF732 ZNF879 ZNHIT1 ZNHIT6 ZSWIM3

Column: JEM_20212228_TableS4.xlsx-Table_S4-Table_S4_List_of_genes_upregulated_after_AZA_treatment_and_enriched_in_GSE40666_after_IFN-α_treatment_of_CD8_T_cells_for_90_min
Caption: Table S3 and activation of IFN-I responsive genes (Fig. 2, F and G; and **Table S4**)  lists genes upregulated after AZA treatment and enriched in GSE40666 after IFN-α treatment of CD8 T cells for 90 min  Click here for additional data file
Genes (47): ACTA2 AKR7A3 AP2S1 ATRNL1 BAIAP3 BCAS1 BIN1 BMF CAPG CASP8 CD151 CD99 CDYL2 CFLAR COL4A3 CS DNAH8 EBI3 GAPDH GET3 HIPK2 ITGA3 ITGAL ITGB7 KLHL18 LGALS1 MAGI3 MARCKS NEDD4L NEK6 PPP1R16B PRKCD PTP4A3 S100A11 SFXN1 SLC7A5 SYNPO TAP1 TBC1D9 TGM2 TKT TOB2 TRERF1 WDR82 YWHAH ZBTB32 ZYX

Column: JEM_20212228_TableS7.xlsx-Table_S7-Table_S7_List_of_genes_enriched_and_positively_correlated_after_AZA_treatment_in_Hallmark_IFN-α_response
Caption: activation of IFNα response genes (Fig. 2, I and J; and Tables. S6 and **S7**)  lists genes enriched and positively correlated after AZA treatment in Hallmark (IFN-α response)  Click here for additional data file
Genes (35): BATF2 BST2 C1S CCRL2 CSF1 CXCL10 CXCL11 DDX60 EIF2AK2 EPSTI1 GMPR IFI27 IFI44 IFI44L IFIH1 IFIT2 IFIT3 IFITM1 IFITM2 IRF2 ISG15 ISG20 MX1 NCOA7 NMI OAS1 PARP14 PARP9 PLSCR1 PNPT1 PSMA3 RSAD2 SAMD9 TRIM25 USP18

Column: JEM_20212228_TableS3.xlsx-Table_S3-Table_S3_List_of_genes_upregulated_after_AZA_treatment_and_enriched_in_GSE15330_GMP_vs_MEP
Caption: expression signatures at the expense of Mk-erythroid progenitor cell programs (Fig. 2 E and **Table S3**)  lists genes upregulated after AZA treatment and enriched in GSE15330 (GMP vs. MEP)  Click here for additional data file
Genes (60): ANXA1 ARHGAP18 ASRGL1 ATF6 ATP6V0C CAPN2 CASP1 COQ10B COX17 CRIPT CXCR3 CYRIA DOCK5 DUSP5 ELOA FTH1 GEM GGH GMFG GPR55 ID2 IL18R1 ING2 ITGAL ITGAX ITGB1 LAMC1 MAP1LC3B MYADM NBEAL2 NDFIP1 NDUFS4 NIBAN1 NQO2 NR4A1 NUDT4 PHF11 PHLDA1 PIK3AP1 PRDM1 PRF1 RBM47 RHEB S100A11 S100A13 S100A8 S100A9 S1PR5 SAP30 SCFD2 SDF2L1 SLAMF7 SNX10 SPTY2D1 SRGN SYPL1 TMEM167A TNFSF9 ZEB2 ZYX

Column: JEM_20212228_TableS3.xlsx-Table_S3-Unnamed_1
Genes (52): ANXA1 ARHGAP18 ASRGL1 ATF6 ATP6V0C CAPN2 CASP1 COX17 CRIPT CXCR3 CYRIA DOCK5 DUSP5 ELOA FTH1 GEM GGH GMFG GPR55 ID2 IL18R1 ING2 ITGAL ITGAX LAMC1 MAP1LC3B MYADM NBEAL2 NDFIP1 NDUFS4 NQO2 NR4A1 NUDT4 PHF11 PHLDA1 PIK3AP1 PRDM1 PRF1 RHEB S100A11 S100A13 S100A8 S100A9 SAP30 SCFD2 SDF2L1 SLAMF7 SNX10 SPTY2D1 SYPL1 TNFSF9 ZYX

Column: JEM_20212228_TableS6.xlsx-Table_S6-Table_S6_List_of_genes_enriched_and_positively_correlated_after_AZA_treatment_in_GO_negative_regulation_of_Mk_differentiation
Caption: Mk differentiation and activation of IFNα response genes (Fig. 2, I and J; and **Tables. S6**)  lists genes enriched and positively correlated after AZA treatment in GO (negative regulation of Mk differentiation)  Click here for additional data file
Genes (12): GABPA H4C1 H4C11 H4C13 H4C14 H4C15 H4C2 H4C4 H4C5 H4C8 H4C9 PF4
